Gene lists read by software from the paper's tables and supplementary files (Rummagene). Names were converted to human gene symbols, whatever the organism studied; row order is not kept.

Genes (10): ASPM, KIF15, KIF18A, KNTC1, NDE1, NEDD1, NPM1, SPAG5, TUBGCP6, ZW10
Column: NIHMS2125825-supplement-3.xlsx-Sheet1-Figure_Position

Genes (11): ASPM, GAPDH, KIF15, KIF18A, KNTC1, NDE1, NEDD1, NPM1, SPAG5, TUBGCP6, ZW10
Column: NIHMS2125825-supplement-4.xlsx-PCR_primer-Figure_Position

Paper: PMC12834474
